Paper: PMC5476999
Source: Rummagene, which extracts columns of genes from supplementary tables. Genes are given as human symbols even where the study used another organism, and not in the table's order.

Column: fneur-08-00253.nxml--Neurological_level
Caption: A convenience sample of **1**  Clinical characteristics of the spinal cord injury subjects enrolled in this studyC5C7C6C3C2
Genes (5): C2 C3 C4A C5 C6

Column: fneur-08-00253.nxml--Motor_level
Caption: A convenience sample of **1**  Clinical characteristics of the spinal cord injury subjects enrolled in this studyC5C7C6C3C2
Genes (5): C2 C3 C5 C6 C7
